Paper: PMC11806906
Gene lists read by software from the paper's tables and supplementary files (Rummagene). Names were converted to human gene symbols, whatever the organism studied; row order is not kept.

Column: 40001_2025_2297_MOESM3_ESM.xlsx-sheet1-Unnamed_2
Genes (1133): ERAL1 SPATA20 EFHD1 FASTKD4 TRMT1 DELE1 NLN ACSM5 CYP11A1 RIDA CMPK2 ALDH7A1 ASPNAT NIT1 RMND1 ROMO1 PAICS CPS1 MRPL34 PINK1 MMAB CEP89 SLC25A40 CISD3 SIRT4 SLC25A24 MT-ND2 HAO2 ARF5 MT-CO3 MRPL52 MTHFD1L DMPK SLC25A26 SLC25A30 ACSM3 NUDT8 NOCT RHOT1 MT-ND4L ACACA CHCHD2 ACSS1 MCU LYPLA1 GCSH TIMMDC1 IDI1 ECHDC3 FKBP8 ALDH3A2 MRPS30 PXMP4 MRPL1 ACOT9 HSPD1 ARMCX3 C15orf61 NDUFA13 FBXL4 COX5B SLC25A31 CKMT1A SOD2 ACADVL BAD NIPSNAP3A MTIF2 BCL2L10 TST NT5M ABCD3 STAR COMTD1 QRSL1 FASTKD2 DHTKD1 AGK NFS1 TXNRD2 GTPBP6 SDHAF4 TSPO HTRA2 CYP11B2 MCAT PDE2A IDH3B MTCH2 GTPBP10 COX10 OSBPL1A SLC25A44 NUDT5 ATP5MF-PTCD1 ABCD2 COX6B2 AADAT MGME1 ATP5PF LRPPRC MCUR1 IDH3A HINT2 ACSL6 NIPSNAP2 PLSCR3 IVD TIMM8B POLQ RSAD1 CCDC51 ATP5PD HSPE1 COX17 LACTB2 ATP23 SLC25A53 DNA2 CASP3 TEFM DNLZ PRODH FUNDC1 NIPSNAP3B PUSL1 AUH MICOS13 AKR1B10 ATP5MC2 MRPS21 YRDC BNIP3L MRPL41 CHCHD4 NUDT19 SLC25A16 MRM2 NME3 HADHB MRS2 LYPLAL1 FXN POLG MRPL14 NDUFA3 GOLPH3 TOMM6 ATP5MK HSDL2 SLC25A3 DMAC2L VARS2 GLS PDK2 OGDHL MRPL30 MCCD1 MTFR2 OAT TMEM65 IFI27 NDUFAF6 NME4 GHITM BOLA1 QDPR ELAC2 RTL10 GSR THEM4 ACOT13 CRY1 MUL1 MTX3 MRPL9 FIS1 PRSS35 NDUFB3 TIMM17A MRPL22 ATAD3B TIMM17B AGMAT ACAD11 DNAJC28 LIG3 MTFR1 GOT2 SLC25A4 MCL1 ABHD11 SERHL2 PARS2 ALDH2 CMC4 HMGCS2 C1QBP ATP5IF1 DHRS1 CYB5R3 MAIP1 MTERF4 RARS2 BLOC1S1 PDK3 LONP1 PET117 FLAD1 NEU4 NDUFAB1 UQCRQ LYRM2 PNPT1 IMMT FASTK MTCH1 COX5A ANGEL2 MRPS18A MRPL44 SPATA19 ARMCX1 METTL5 MYG1 PAM16 THEM5 LYRM9 DGUOK SLC25A38 MCEE IMMP1L NDUFS1 ETHE1 TOMM20L ADHFE1 SUCLA2 NUBPL APEX1 COX6C MRPL13 ATP5F1C CYCS RMDN3 MTO1 NLRX1 SDHA SLC8B1 STYXL1 NDUFB6 GUK1 NADK2 HPDL COXFA4L3 CMC1 ALAS1 SSBP1 MTERF2 FDXR NDUFB2 MTX1 NTHL1 ALDH18A1 BCL2L13 IDH3G C5orf63 AGPAT5 PNPLA8 CASP8 VPS13D COA1 FDPS MECR COQ5 NT5DC3 NSUN4 BOK SIRT5 CHCHD7 TIMM21 CYB5B NARS2 METTL15 MRPL45 GLYCTK PLD6 FASN UNG BAX GPX1 LETMD1 SFXN4 MRPL4 YBEY POLG2 MACROD1 PRDX2 MRPS9 TMEM126B SLC25A18 STARD7 MTRES1 RCC1L HSCB DMAC2 PHB1 BCS1L ACCS GCDH COA3 COX18 OMA1 MTRF1 AK4 COX20 TOMM34 ARMCX2 NDUFS2 DDX28 PTPMT1 RNASEH1 MIEF1 GDAP1 RAB24 COQ6 HIBADH CPT2 PTCD1 PYURF NDUFAF7 PTRH2 COX6A1 USP30 MRPL47 ACAA1 LIPT2 MSRB2 ALDH6A1 NDUFC1 MRPL10 TOMM7 ISCU CCDC90B MDH2 COX7A1 SYNJ2BP LDHAL6B HARS2 SLC25A10 DUT BCL2A1 VDAC3 NDUFAF5 NT5DC2 PDP2 OGDH CLPB HIBCH TIMCC AIFM2 NDUFC2 CPT1C ADCK1 COQ10B TWNK AGPAT4 NNT DMAC1 FAM185A IMMP2L COX7A2 MRPS31 CHDH MRPL37 MRPS10 MRPS33 GRPEL2 SPHKAP MRPS16 ALAS2 MLYCD TIMM10 MRPS11 GLRX5 SUPV3L1 SLC25A20 PDHB SUOX GUF1 MRPS2 FASTKD3 CKMT2 MRPL40 NUDT2 TMEM143 C8orf82 MRPL58 NDUFB7 ATP5F1A COQ3 TMEM14C UQCC4 EHHADH TFB1M SLC25A37 COA5 SLC25A19 ACO2 PIGBOS1 ISCA2 COX6B1 RDH14 PARK7 TOMM70 NAXD COX8C MTG1 COX4I2 CRAT CYP11B1 PPM1K MTHFD2 DNAJC15 SLC25A13 AGXT MIMS1 COX14 PRKN IDE LIAS GATM SLC25A21 HSD17B10 CARS2 YARS2 PCCB ADCK2 ALKBH1 TMEM186 ACAA2 RHOT2 SLC25A22 MGARP PDHX ATAD1 PRKACA DNAJA3 TTC19 DCAKD REXO2 MRPS18B PDPR MRPL43 OXCT1 NDUFA9 LACTB SLIRP PTRH1 VWA8 BAK1 MT-ND4 NDUFB8 HADH CA5A PIF1 ATPSCKMT SFXN5 CKMT1B TSFM HTD2 SLC25A51 TRMU MT-ND6 TIMM23 NDUFB10 SFXN2 PRODH2 BNIP3 CROT IDH2 TOMM5 DHODH MRPS24 PUS1 COX4I1 MRPS22 STX17 COA8 UQCRC1 FTMT MRPS5 MPV17L ABCB7 TARS2 ATP5MC3 MRPS18C DMGDH RFK CDK5RAP1 GATB PRXL2A ALDH9A1 ATAD3A VDAC1 IARS2 CS PDHA1 SLC25A5 RPUSD3 ABAT NDUFA8 APOO RTN4IP1 MRPL11 HMGCL GFM2 BID SUGCT MRPL27 ETFBKMT IBA57 SLC25A42 UQCRC2 ECI1 COQ7 NIPSNAP1 TMEM70 GSTK1 UQCRH MRPL3 AK2 AKAP10 BCL2L1 NDUFA11 ATP5MF HINT1 NDUFA2 ACADSB MFN1 OTC PRDX4 FDX1 YME1L1 NDUFV3 AMACR SLC25A34 SLC25A45 OPA3 ARL2 UQCC1 ARMC10 PTGES2 MRPL48 OXCT2 NRDC UQCR11 COX6A2 AFG3L2 UQCR10 ACAT1 MGST1 ANTKMT XPNPEP3 TK2 ACSM2B SLC25A41 MRPL50 FHIT ATP5MG DLST MRPL36 SARDH MAVS CMC2 SDHD MMADHC NIT2 GLUD2 COX7B EPHX2 MAOA NDUFA1 MISO1 MRPL32 PISD SLC25A33 ATP5PB RDH13 ETFA PDK4 HINT3 PLPBP SIRT3 ATP5F1D MRM3 MRPS6 CPOX GATD3 HEMK1 MICOS10 CBR3 MRPS28 MTERF1 PXMP2 HAGH SLC25A29 NDUFV2 MCRIP2 PDF ADCY10 TOMM40 METTL4 TOP3A SLC25A46 NME6 AIFM3 TRMT10C TIMM50 TUFM ATP5F1B MIGA2 GARS1 SMIM20 CYC1 DHRS2 AKAP1 MRPL33 SLC25A23 ALDH5A1 CRYZ ACOD1 MRPL19 TOP1MT NFU1 PNPO TOMM40L GPAT2 MRPS35 GPX4 L2HGDH AMT MRPL42 ALDH4A1 SCO1 MTHFD2L HSDL1 ETFB GLYAT SPG7 PCK2 PEX11B SNAP29 MRPL53 TMEM205 OCIAD1 MICU2 CHCHD10 OXSM UQCC2 ECI2 ATP5ME CCDC127 NDUFS6 COXFA4 BCKDHA MFN2 MTRF1L MTHFS MRPL28 NDUFA12 GLDC AIFM1 CA5B MRPL51 SQOR MRPS23 BIK SLC25A1 LETM2 TRIT1 TFB2M VDAC2 FKBP10 C6orf136 PMPCB GRPEL1 GPD2 ACAD8 FOXRED1 HIGD2A POLB SDHC RMDN1 COX7A2L KARS1 MRPL12 NAGS CLPP CHPT1 PRDX5 NOA1 OPA1 MICU3 SLC25A47 SLC25A48 CHCHD1 SDHAF3 PCBD2 ATP5PO PPTC7 DHRS4 FTH1 AGXT2 POLDIP2 OXLD1 MOCS1 CLPX AHCYL1 CAT PCCA PC NDUFA7 FASTKD5 CISD1 ALDH1B1 MRPL15 SLC25A25 MRM1 WARS2 BCKDHB MSRA PDP1 DNAJC11 LDHD METTL17 CRLS1 MT-CYB NAXE TRMT61B MRPS25 FASTKD1 SFXN1 ISCA1 TXNRD1 MRPL38 METTL8 MRPS12 GLS2 COA7 COQ4 PYCR2 RAB5IF NUDT9 OGG1 FAM162A DCXR ACSS3 PTGR3 GTPBP3 PHB2 TMLHE FUNDC2 MRPS34 FH GFER MT-ATP6 TIMM9 PARL SDR39U1 C2orf69 ACAD9 TFAM MRPS27 NUDT13 MPC2 OXA1L HCCS AURKAIP1 MT-CO1 AK3 NDUFAF3 MCCC2 TAMM41 SLC25A27 ABCB10 DNAJC19 SAMM50 BCL2L11 HADHA GADD45GIP1 PICK1 FAHD2A KGD4 COX11 DIABLO PPOX ACADM MARS2 KMO BCKDK PREPL ALDH1L2 PMPCA TRUB2 PGS1 ABCA9 AASS CASP9 KYAT3 TMEM11 TCAIM COQ8A EXOG SOD1 PPIF STOML2 GLOD4 SARS2 MRPL24 CLYBL BCL2L2 FARS2 SUCLG1 MAOB LIPT1 MTRFR SLC25A6 LYRM7 DNM1L TIMM29 NDUFA5 PDSS1 MRPL21 NDUFA10 ACLY ARG2 ARMCX6 UCP3 ACSF3 SPHK2 DUS2 MMUT LDHB BCL2 CYP24A1 SURF1 SEPTIN4 HEBP1 ME3 BCAT2 PRELID3B RBFA NDUFV1 NDUFA6 FPGS MRPL55 PDSS2 UCP1 ATPAF1 MRPS15 ACP6 ETFDH SPIRE1 MRPL46 CSKMT CHCHD3 MCCC1 MRPL18 PRELID1 ME2 SLC25A14 MTFR1L MTG2 COX16 ENDOG PDE12 MMAA MPC1 DBI COQ9 CYP27A1 NUDT6 MRPL39 ACOT11 APOOL SUCLG2 ACAD10 DTYMK SERAC1 MRPL54 ECHDC1 TXN2 NDUFS7 CHCHD5 HDHD5 LAP3 PDK1 COX7C DAP3 GPT2 MIX23 CBR4 MRPL35 MRPL2 MRPL16 SLC25A32 SLC25A15 SMDT1 TIMM8A DECR1 HIGD1A DNAJC30 GLUD1 LYRM4 TRIAP1 LARS2 ABCB8 PDHA2 CPT1A MTIF3 GCAT MIGA1 TRNT1 BOLA3 FMC1 ACSF2 ATP5MC1 DBT AFG1L NDUFB9 MPST SMIM8 ATPAF2 ISOC2 SLC25A12 UQCRFS1 AKR7A2 ABCB6 SDSL PTCD3 NDUFAF2 NDUFS3 SLC25A11 NDUFB1 ACADS MARCHF5 MUTYH ACACB TOMM22 MT-ND5 SLC25A35 PTCD2 MRPS14 RPIA ECHS1 TDRKH DLAT MTERF3 PPA2 CHCHD6 BPHL MRPS26 ACOT2 THG1L MCUB PANK2 FAHD1 NDUFB4 PRDX6 NGRN MT-ND1 PHYH FABP1 PITRM1 SLC25A43 PABPC5 CYP27B1 FECH OCIAD2 TMEM177 NDUFB5 SCP2 PLGRKT ETFRF1 BDH1 TRMT5 ACOT7 NDUFS8 MYO19 MALSU1 SPRYD4 TIMM13 PMAIP1 ACSL1 DHX30 BBC3 MRPL49 COX7B2 DGLUCY COA6 PRORP HSD17B8 PRDX3 BCO2 MICU1 MGST3 HSPA9 MIMS2 MRPS7 ATP5MJ TIMM22 COQ2 PRIMPOL TRMT2B AARS2 GATC RPUSD4 NDUFS4 NDUFAF8 MPV17L2 SCO2 MT-ATP8 MPC1L SPTLC2 MT-CO2 GSTZ1 POLRMT ACSM2A OSGEPL1 MSRB3 PET100 GPAM MRPL23 NDUFB11 SLC25A39 MRPS17 ECSIT CPT1B MPV17 MTARC1 COA4 THNSL1 MTX2 MFF RECQL4 SLC25A36 SFXN3 MRRF DLD ATP5F1E DNAJC4 MIPEP GRSF1 ADCK5 ECH1 MIEF2 SLC25A28 HTATIP2 MTFP1 FDX2 TMEM126A ACSM4 SETD9 DHRS7B MTFMT NDUFAF1 GFM1 SDHAF2 HOGA1 MTPAP LYRM1 PGAM5 GRHPR COASY EARS2 NMNAT3 SLC25A52 EXD2 TSTD1 TIMM44 SLC30A9 COQ8B D2HGDH UCP2 OXNAD1 HSD17B4 ALKBH7 MT-ND3 COX19 NSUN3 ABHD10 TACO1 TOMM20 ECHDC2 COMT OXR1 MTARC2 NDUFAF4 NIF3L1 NDUFS5 UQCRB GLRX2 TIMM10B PYCR1 UQCC3 MRPL17 SDHB STOM COX8A COX15 SELENOO SPR MRPL20 SND1 ABCD1 ACADL NBR1 ACSM1 LETM1 SDHAF1 HDHD3 PNKD ALDH1L1 TRAP1 SHMT2 METAP1D DARS2 MRPL57 PRELID2 QTRT1 COQ10A PRELID3A NSUN2

Column: 40001_2025_2297_MOESM3_ESM.xlsx-sheet1-Unnamed_14
Genes (1062): DGLUCY ME3 SLC30A9 NDUFV3 PNPLA8 COA1 MIPEP HSPA9 IDI1 ACP6 CYP11B1 ATP5ME ALAS2 DNAJC30 MRPL27 MRPL15 SLC25A20 PYURF VPS13D ACAD10 SLC25A3 NME6 SDHAF3 ATPAF2 GATB OXCT1 FAHD2A SUGCT SDHA CHPT1 MRPL54 ATP5MG ISOC2 MAOB TACO1 PPA2 PXMP2 MTERF1 IMMP1L MCRIP2 GSTK1 MICU1 UQCRQ GRSF1 ACOT2 PARK7 TMEM126B ATP5F1D RSAD1 AIFM3 SLC25A22 IVD DNAJC4 ALDH3A2 UQCRB CEP89 MRPL2 MRPL30 FMC1 SFXN3 EXD2 NLRX1 ARMCX1 COX7B HADHA MICOS10 TMEM126A FDXR CARS2 ABCD1 MTERF4 SLC25A10 TIMM21 DCXR STYXL1 ETFA EXOG YBEY RIDA NDUFC1 TRNT1 VDAC3 DNM1L SPRYD4 THEM5 SPHK2 ACSM2B ECHDC3 LYRM4 MRPL43 ACCS ETFRF1 PDHX OPA3 GATC TOMM20L AKR1B10 COX16 COX6A1 CSKMT SLC25A19 MRPL9 TRMT1 GATD3 DECR1 MUTYH NDUFA12 SERAC1 GHITM SLC25A33 NUDT13 NDUFAB1 EFHD1 MRPL22 BCO2 PMAIP1 MCAT TOMM22 TSPO RAB5IF SAMM50 NFS1 MAVS TIMM23 TIMM10 TIMM17A SDR39U1 APOOL DUT CCDC51 SMIM8 STX17 HAO2 ATPSCKMT ARL2 DLD SLC25A6 GLYCTK TRAP1 CPT2 LONP1 NOCT ACAD9 AASS C5orf63 AMT SUPV3L1 BOLA1 MTIF3 HINT3 MTFR1 ADCK1 MTG2 MRPL57 LACTB2 SLC25A41 PYCR1 DHRS2 OAT FAHD1 PRDX6 MTHFS SPG7 TTC19 CYB5R3 SFXN5 ACAD11 AK2 SPIRE1 NDUFA8 BOLA3 GLOD4 KARS1 MCEE MPC1 MRPL16 ADCK2 TRIT1 MCL1 NDUFA7 DAP3 GDAP1 NUDT6 MARCHF5 PARS2 ACADSB MTCH1 TMEM70 GLS2 OCIAD2 MRPL14 DMGDH OGDH CMC4 HSPE1 HINT1 CMPK2 TOMM70 RPUSD3 PTCD2 LYRM9 NME4 MACROD1 GRPEL2 THNSL1 ATP5PO NDUFA9 TXN2 SLC25A11 TAFAZZIN GLRX5 FASTKD2 GSTZ1 DNLZ GLRX2 LIAS DHX30 L2HGDH MTARC1 ACAA2 MGME1 FKBP10 PC SYNJ2BP PDK2 MRPS6 NOA1 MRPL18 ECSIT AHCYL1 HCCS DNAJC11 FBXL4 ECHS1 PUS1 OPA1 PET117 COA7 ATP5MJ PGAM5 MRPL48 BNIP3L OXCT2 UQCR10 GLDC ACSM1 NDUFS2 CHCHD7 C1QBP DLAT NUDT5 CYP11B2 DELE1 NDUFAF3 ATP5PB ACSM3 NDUFB6 OGG1 BCL2L11 THG1L NDUFS8 TFAM SLC25A36 COX19 FDX1 TIMM10B MRS2 DHODH LYPLA1 MRPS22 GCSH BPHL PRORP COQ10A CS CASP3 UQCR11 BCL2 ALDH7A1 SLC25A38 DUS2 ECI2 DDX28 FECH GSR TRIAP1 NBR1 DLST LIPT1 NUDT9 TK2 GFER EPHX2 PDP2 TWNK SLC25A48 FDX2 POLDIP2 ADHFE1 ELAC2 RECQL4 CLPX YRDC SLC25A37 AGMAT TUFM BID HSD17B10 OXSM COMTD1 NFU1 ALDH18A1 SDHD NDUFAF7 OXR1 HADH GCDH HSDL1 PRDX3 TIMM29 ETHE1 MPC1L MMAB UQCC4 LARS2 APOO SCP2 MIX23 PRDX4 PRIMPOL TRMT2B ATP5MK MTFR2 NUDT2 PINK1 SFXN4 MCUB RNASEH1 PLGRKT PHB1 PPOX NSUN4 DNAJC15 OXLD1 DMAC2L TFB2M METTL15 TSFM METTL8 PRELID3A SPATA19 TXNRD1 NUBPL MTRES1 GCAT FABP1 ALDH4A1 DMAC2 TRMU SLC25A5 COQ7 COXFA4L3 QDPR NADK2 AIFM2 RHOT1 SETD9 MOCS1 HINT2 FASN GRPEL1 OSBPL1A THEM4 RMND1 HEBP1 MTX3 MRPL50 AMACR MRPL55 COA3 GLUD1 MRPS18C D2HGDH SLC25A12 RBFA UQCC1 PTRH2 ALDH1L1 ACO2 NDUFB5 PEX11B C15orf61 COX6B2 MRPS14 PABPC5 ALDH9A1 ACADM ALKBH7 NDUFA10 VWA8 NDUFC2 NIPSNAP2 MRPL38 ACSL1 BAK1 PPTC7 COX7A2 MRPL17 CKMT1A MDH2 CBR4 MPC2 RMDN1 COASY COQ2 PNKD MTHFD2L CHCHD1 SLC25A25 LYRM1 MRM3 ACSS3 CAT SLC25A29 MRPL4 GOT2 OXNAD1 CYP24A1 ABHD10 PRELID3B RFK ARMCX6 CRAT GFM1 CA5A ISCA2 GATM COQ5 COX20 NAXE HPDL TIMM44 SIRT4 MRPS16 SLC25A35 PNPT1 MICOS13 MIGA1 GTPBP3 NUDT8 MRPL12 ABCB7 ARMCX2 ROMO1 PRXL2A RHOT2 PHB2 ACOD1 MYG1 SLC25A14 CYC1 HIBCH NIT1 MTRF1 ETFBKMT MRPL36 OXA1L NDUFB11 SLC25A53 COA5 OSGEPL1 MTG1 ALDH6A1 TOMM40L MRPS9 CMC2 PREPL MRPS23 MRPS30 DBT TMEM143 POLQ TMEM177 CYP27A1 SLC25A46 RMDN3 DNA2 CHCHD2 SLC25A1 ATAD3A SOD1 CISD1 ACSM5 NDUFB7 PDSS1 PDK1 NDUFAF5 NIT2 SLC25A43 CA5B CCDC127 ABCD2 ECI1 ACACB DCAKD METAP1D COQ4 PRELID1 MECR MICU2 SMIM20 SLC25A4 FLAD1 TOMM7 COA4 CHDH MTFR1L FARS2 MTRFR ECHDC1 CHCHD6 DARS2 BIK MRPL34 COX11 NDUFA11 MRPL35 TOMM5 PLPBP COX15 FTMT POLB COX7C ATP5PD DIABLO PPM1K METTL17 MTPAP LETM1 C2orf69 YME1L1 DTYMK MMAA IDE ATP5MC3 NSUN2 HMGCS2 GPX4 TRMT61B PMPCB COMT AKAP10 ACAD8 PXMP4 IMMP2L MTHFD1L MPV17L2 MRPL24 COX5A UQCC3 ARMCX3 RPIA PIGBOS1 CPT1B NDUFB4 EHHADH TMEM65 PDPR BCKDHA PTGES2 COX5B MRPS26 AK3 COX8A SUOX MRPL13 PRSS35 SPATA20 AGXT MPV17 ACSM4 ACSF2 COA8 SIRT3 TARS2 LETM2 ALDH2 LRPPRC NDUFB3 PISD PDK4 FKBP8 NAGS IMMT COQ3 GPAT2 FOXRED1 FAM162A MFN2 AKAP1 BCL2L13 HSCB NARS2 CLYBL SPHKAP COX6B1 MRPS11 ME2 UCP1 PYCR2 DHRS7B ACLY ATP5F1E CKMT1B SFXN1 PTGR3 MRPL20 HTRA2 CHCHD3 SPR MRPS18A CMC1 SLC25A18 MRPS24 ASPNAT AGPAT4 TOMM40 BAD PHYH TST MTFMT ACSS1 AURKAIP1 COQ8B PCBD2 PCCA KMO ARF5 MRPS10 ABCB10 PUSL1 TIMMDC1 METTL4 SARDH TMEM186 ISCU NIPSNAP3A PITRM1 ATPAF1 SDHAF1 FASTKD1 MCU MRPL28 SLC25A39 COX17 MGST1 QTRT1 UNG NIF3L1 NDUFAF1 NNT MIGA2 YARS2 RTN4IP1 AIFM1 PIF1 MPST STOML2 HIBADH SDHC MRPS35 MMUT NDUFB2 MTERF2 NGRN HTD2 PET100 ATP5MC1 DNAJC19 MRPL32 COA6 GLS PANK2 MRPL51 TRUB2 MSRB3 NME3 NDUFAF2 PDE2A NIPSNAP1 NT5M OMA1 MRPL19 CHCHD4 TIMM17B ACAT1 COX4I2 NSUN3 ERAL1 COQ10B CCDC90B TDRKH ALDH1B1 DHTKD1 MTX1 NDUFB10 XPNPEP3 TOMM34 TIMM8B ANTKMT PGS1 BCL2L1 ACSM2A MUL1 COQ6 PRODH2 AARS2 PDF PDE12 AK4 BBC3 DMPK PCCB MTERF3 PTRH1 NTHL1 SNAP29 PTCD1 ABCD3 TOMM6 TEFM SERHL2 CBR3 SQOR PDHB MRPL53 PAICS MRPL41 PRODH MRPS31 LACTB DBI ACADS ABHD11 FTH1 MRPL46 ABAT CRY1 MRPS33 SLIRP HIGD1A NDUFAF4 FHIT TFB1M NDUFS6 CYB5B LYPLAL1 TMEM205 NDUFV2 LETMD1 COX14 PRELID2 FDPS APEX1 CYP27B1 COX7A1 MRPS21 GADD45GIP1 ISCA1 COX7B2 ADCY10 GOLPH3 FASTKD4 CRYZ ALDH1L2 SIRT5 ETFB RPUSD4 CRLS1 ATP5MC2 BAX MTARC2 BCS1L MAOA BOK LDHAL6B HDHD5 HOGA1 SLC25A21 MRPS7 UQCRC1 GFM2 SND1 SLC25A31 SEPTIN4 FH PNPO FIS1 ABCB6 RCC1L MRPS34 PDSS2 PDK3 IDH3B NDUFA5 LDHB SLC25A16 NT5DC3 SLC25A40 MTO1 MRPL47 POLG2 HEMK1 CPT1C FASTKD3 TIMCC MCCC1 MRPS5 UQCRH NMNAT3 GUK1 AGXT2 UQCC2 SLC25A42 SLC8B1 HSPD1 MRPL3 NDUFB8 MRPL52 AFG3L2 SLC25A47 GPD2 MRPL37 ENDOG DMAC1 ALDH5A1 MTHFD2 BNIP3 CDK5RAP1 SDHAF2 AKR7A2 ACADL MRPL49 UQCRC2 PDP1 CKMT2 NLN MALSU1 MGST3 GRHPR POLRMT MGARP MRM2 GTPBP6 RDH14 TCAIM PDHA1 LAP3 MTFP1 CPT1A ABCB8 MRPS27 SELENOO METTL5 STOM GTPBP10 FUNDC1 MARS2 ACSF3 CYCS EARS2 AADAT FASTK MFN1 LYRM7 MRPL44 ALAS1 VDAC2 MRPL11 IARS2 MRPS2 TOP1MT SFXN2 PTCD3 MSRB2 MMADHC TRMT10C MISO1 SCO2 SHMT2 NDUFV1 COX4I1 SLC25A52 FASTKD5 SLC25A28 NDUFA2 VDAC1 SPTLC2 TXNRD2 GPAM CROT SLC25A13 NDUFS4 RARS2 HIGD2A MIMS1 ATP5MF MIEF1 COX10 ATP5F1C NIPSNAP3B DGUOK NDUFB1 FAM185A SUCLA2 IDH2 SDHAF4 TRMT5 C8orf82 MRPL1 TIMM9 BCL2A1 LIPT2 ATAD3B HMGCL ABCA9 MAIP1 ACADVL HTATIP2 NUDT19 ATP5F1A MRPL40 STARD7 MRPL42 HAGH ACOT13 TOMM20 MTRF1L BCL2L10 SLC25A45 NDUFAF6 RAB24 ETFDH MRPS25 MRPL21 BCAT2 HSDL2 ATP5F1B PLD6 GPT2 TMEM11 PRKN BLOC1S1 CLPP HARS2 SLC25A15 TIMM50 COX18 PMPCA NT5DC2 MIMS2 COQ9 NDUFA1 MTIF2 TIMM13 ACOT7 PDHA2 MRPL10 MCUR1 GLYAT IDH3A MLYCD SLC25A23 PRDX5 UCP3 AUH NDUFAF8 HDHD3 USP30 CLPB ANGEL2 ALKBH1 STAR OGDHL SLC25A32 MRPL58 SUCLG2 NRDC NDUFB9 BCKDK CPS1 LDHD COX7A2L MFF ACAA1 LYRM2 ACSL6 TMLHE UCP2 ECHDC2 SLC25A27 LIG3 NAXD SUCLG1 CASP8 ATP5MF-PTCD1 MRPL33 BCL2L2 REXO2 AFG1L GARS1 PRDX2 CASP9 RTL10 SLC25A34 COXFA4 NDUFA13 MRPS17 IDH3G OTC FPGS MRPL39 ACOT9 NDUFS5 SDHB QRSL1 MRPS15 OCIAD1 SLC25A30 MTX2 SDSL GPX1 TIMM8A SCO1 ATP5PF NDUFS7 HADHB FXN PICK1 BCKDHB CHCHD5 COX6C MICU3 COX6A2 MRRF GUF1 ARG2 SLC25A51 UQCRFS1 ACOT11 PPIF FUNDC2 WARS2 IBA57 TSTD1 COQ8A HSD17B4 MRPS28 KYAT3 POLG SLC25A44 CPOX

Column: 40001_2025_2297_MOESM4_ESM.xlsx-GSE109887_total_diff-Unnamed_7; 40001_2025_2297_MOESM4_ESM.xlsx-GSE109887_diff_adjp0_05_lfc0_5-label; 40001_2025_2297_MOESM13_ESM.xlsx-gene5_cor-supplementary_table_13_expression_correlation; 40001_2025_2297_MOESM13_ESM.xlsx-gene5_cor_pvalue-Unnamed_0; 40001_2025_2297_MOESM16_ESM.xlsx-genes_cells_cor_p-supplementary_table_16_Spearman_cor_cell_gene; and 4 more
Genes (5): HIGD1A NT5DC3 MRPS30 NDUFAB1 TSPO

Column: 40001_2025_2297_MOESM7_ESM.xlsx-supplementary_table_7_Venn_DEGs-supplementary_table_7_Venn_DEGs_MRGs_Module
Genes (111): TSPAN7 CAPS ZNF738 CD68 ALPP DTWD2 ZHX3 KCTD13 ZFP36L1 NLRP8 ACTB NDE1 TMEM156 CHRM1 UBA1 ZNF652 PIP4K2B RBM14 ADGRL1 TRABD PPIAL4A SYAP1 ANLN CSRP1 NRGN RAX2 NOTCH1 SLC6A17 SYP EZR CCDC125 SLC38A2 PGAM1 APLP1 LLPH PLA2G2D SYNGR3 EID2 HPCA RBM6 PCSK1N FBXW4 TUBA1C PLOD1 ARHGDIG TMEM106A CAMK1G USP5 GRINA LY6E USP49 LDOC1 SNCB BSG STRIP2 CEND1 PPP1R16A UBALD1 DDX24 FOS GLO1 PDCD4 MXD4 NPTXR RASGRP3 LRCH4 PRKCG VSTM2L PLK5 VAMP2 ICA1L MIGA1 DCLRE1C STX1A CSF2RA CATSPER2 ABRAXAS1 EIF2AK4 YWHAE SIPA1 PLIN5 CLPTM1 PIGX RGS1 PCDHB9 PDE1B CPLX1 RNF213 SPC24 LEP PKM MAPRE3 ALDOA HAUS2 TP53I13 PAPOLA CENPB CALY NCDN AP3B2 SCRIB GPI ZNF223 EVI5 ZNF786 TNFSF14 HACD4 RUNDC3A PTPRN TPI1 MLF2

Column: 40001_2025_2297_MOESM7_ESM.xlsx-supplementary_table_7_Venn_DEGs-Unnamed_1
Genes (545): COA3 SPIRE1 ARMCX2 FAHD2A DMAC1 MAIP1 ACSM2B ETHE1 NT5M HAO2 PLSCR3 CHCHD10 PDP1 FHIT COX6A2 ALDH1L2 HTD2 MT-ND4L MIGA2 ALAS2 ATP5ME COA1 UQCC2 NBR1 TOMM70 MICOS13 ALDH18A1 SUGCT CLPB MRPL11 MTARC1 SDHAF3 ARL2 DARS2 LDHAL6B ATP5F1D BLOC1S1 CMC2 FAM185A APEX1 ATP5MG FMC1 SUCLG1 PGS1 PCBD2 MCUR1 NSUN4 ATP5MC2 ACADL MRPL41 RCC1L POLDIP2 ACSM1 SLC25A42 SIRT4 COA8 MRPL4 CMPK2 TRMT61B MT-ND5 MCU BAX OXSM OXA1L CYP11A1 DMPK MRPS2 MTERF1 MCCC2 COX15 ARG2 BBC3 SPHK2 NADK2 SLC25A34 GPX4 MISO1 MRPL14 UCP1 ACO2 RIDA FTMT XPNPEP3 NDUFAF7 CLPX AGXT2 STX17 MRPS18A RHOT2 ATP5F1B DMAC2L ETFB MCCC1 AFG1L PET117 BAD MTFR2 COX16 SLC25A48 SFXN2 PNPT1 DNA2 TCAIM LONP1 MCCD1 PPA2 HMGCS2 TOMM6 PCCB VDAC3 COA6 ALDH3A2 CRAT ATP5MF SPRYD4 MTERF3 PRKACA SETD9 CPT1A GLOD4 PRELID3A COX8A ECH1 KMO ERAL1 DUT METTL5 SLC8B1 GLRX5 TOMM20L TIMM29 ELAC2 MIMS2 NDUFB10 PNKD ACOT13 GRPEL1 PRDX5 TAMM41 COQ8A MRPS23 METTL8 MMUT TMEM205 MIMS1 MT-ATP8 TTC19 VWA8 MT-CYB RAB5IF ATP5IF1 MTX1 MIEF2 PICK1 OGG1 SDHA COX4I2 PLGRKT ACAD11 ATP5F1A PDSS2 TFAM AKR1B10 BCL2L1 SLC25A51 ATP5PB COX20 OXLD1 CASP9 NDUFB7 ACAD10 MRPL2 TMEM143 GTPBP10 RBFA MGME1 C5orf63 MPC1 MRPS6 PUSL1 SLC25A10 HPDL FASN MRPS33 HARS2 MRM3 GTPBP3 UQCC1 MRPL38 NDUFA2 PMAIP1 ALKBH1 ANTKMT SMDT1 ACAA1 MRPL12 LETM1 PTRH1 MRM2 CASP3 MUL1 TIMM8B MPC1L MICU1 PRKN TARS2 FABP1 ATP5MC1 SPG7 MACROD1 HSCB PTCD3 LIPT2 FDX2 CISD3 SLC25A19 AARS2 TUFM MRPS27 MPV17L CYP11B1 MRPL48 LYRM2 ACADS OCIAD1 ECHDC1 NDUFAF6 DAP3 MCUB CHCHD4 MPC2 PRELID1 ACSM2A TIMM10B METAP1D MT-ND1 PDHA2 METTL17 ECI1 SLC25A53 ABHD11 MRPS5 SDHAF4 TACO1 OGDH PIF1 GARS1 PNPO THEM4 ATP5MK MTERF2 PDP2 DLAT C6orf136 BNIP3L METTL15 NUDT8 TOMM40 UQCC3 RMDN3 PDK1 ALDH4A1 GATD3 TIMM21 COMT PLPBP MARCHF5 NRDC ATP23 HDHD5 LYRM4 CCDC90B COX4I1 MT-ND4 MRPL52 MRPS18B FUNDC2 AFG3L2 UQCR10 MGARP MRPL19 MRPS35 SLC25A25 C2orf69 MPV17 CYP27B1 GHITM L2HGDH MCRIP2 CHPT1 PYURF PCK2 FAM162A GLYAT MRPL30 FKBP8 HOGA1 TEFM SLIRP CROT COA5 SELENOO MRPL35 DIABLO UQCRC1 NDUFA11 AURKAIP1 SLC25A13 PRORP SQOR ATP5MF-PTCD1 ATP5PF ACSM3 TIMMDC1 RTL10 COA4 MMAA LYPLA1 PTGR3 COXFA4L3 HDHD3 EHHADH CPOX QDPR MTG1 FKBP10 ACOD1 SLC25A31 TRMT10C PRDX2 GLUD2 YBEY MRPL34 MYG1 APOOL MSRB2 MT-ND3 YRDC MPV17L2 COX18 NMNAT3 NARS2 MT-ATP6 MICU2 MIPEP AMACR IMMT HADHA HSD17B10 DUS2 NSUN2 SIRT5 COQ7 AADAT NAXD MRPL22 SDR39U1 NDUFA13 EFHD1 NUDT19 FLAD1 SLC25A1 IDE RPUSD3 RSAD1 TXNRD2 MRPL53 RPIA ABCA9 ABAT MRPS25 NDUFAF5 LIG3 TFB1M ARF5 SLC25A27 PRODH2 SLC25A16 PINK1 GTPBP6 DMAC2 ATP5F1E FDPS PRODH UCP2 ABCD1 MRPL24 DNAJC28 TRMT5 ISCA2 DELE1 NDUFAF4 MTARC2 CHCHD5 PC SLC25A47 MICOS10 SLC25A33 PARS2 TIMM22 MIEF1 POLQ NDUFC1 MRPL54 UQCC4 THG1L MRPS24 NAXE HMGCL MTRFR GLDC HEMK1 COX6B2 ISOC2 ETFBKMT SEPTIN4 TRUB2 MTERF4 SFXN4 MRPL58 DNLZ NDUFB1 SND1 IDH3G ATPSCKMT MICU3 COX6A1 PPIF FIS1 TIMM13 CMC4 GFER PABPC5 IBA57 TXN2 MT-CO3 DLST NDUFAF3 ECSIT NDUFS1 MTRES1 MRPS31 PTCD1 ETFRF1 MRPS11 TWNK TIMM44 NDUFA8 ALAS1 PDK2 ATP5F1C C15orf61 NOCT CARS2 DGLUCY PRELID3B AKAP1 NDUFB11 COQ9 VARS2 NEU4 COX5B DHRS1 ATP5MJ FPGS ATP5MC3 DNAJC30 ATP5PD MRPL27 SMIM8 ALKBH7 COX14 MRPL47 COA7 ATP5PO TSFM SERHL2 NT5DC2 PET100 NDUFAF8 UQCR11 MT-ND6 GSTK1 MTFR1L MTIF2 ENDOG MTG2 PRXL2A MT-CO1 KYAT3 QRSL1 GATB FBXL4 MRPL57 NDUFV2 PIGBOS1 MAVS NIPSNAP2 NOA1 MRPS26 TRIT1 PRIMPOL CPT1C COASY AK4 MRPL37 NDUFA6 MALSU1 TIMM17B SOD1 RMDN1 CSKMT MLYCD NDUFA5 KARS1 COQ8B PHB2 SLC25A23 C8orf82 CEP89 PAM16 GUK1 SMIM20 SLC25A39 POLB MT-CO2 SLC25A52 MTFP1 STAR SDHAF2 ROMO1 DNAJC4 ABCB8 COQ4 MT-ND2 MIGA1 ECI2 LYRM9 SARDH SLC25A20 SPTLC2 MRPS12 OGDHL PYCR2 SLC25A30

Column: 40001_2025_2297_MOESM7_ESM.xlsx-supplementary_table_7_Venn_DEGs-Unnamed_4
Genes (511): NUDT11 GLTP ITPKB SSX2IP GPR4 TNFRSF1B TMEM132D LIN7B NME1 MT1M KCNK12 CHL1 NLK AEBP1 YWHAB ATP6AP2 CDH12 VSNL1 PRKCE CEP41 AK5 CCND1 AHNAK CEBPD CFLAR HLA-DMA ARHGAP32 CYP26B1 DCN R3HDM1 CITED2 YWHAZ LRP11 IL17RB MYT1L KIFBP MAP2K1 ATL1 STAMBPL1 SCHIP1 PCDH20 LPP PLXNB1 ACTR10 BCAS1 JAZF1 NIBAN2 PIAS4 TAFA2 RTN1 AKR1C3 RGS4 B4GALT6 TGFBI NBEA SST ZCCHC12 MOAP1 GAD1 HLA-DMB SVOP DOCK3 ITPRIPL2 ZBTB20 MTMR7 ITSN1 VCAN CNTN3 FAM107B GPER1 ITGB1 LRRC49 GOT1 ATP6V1D ADCY1 DYNLT3 YAP1 SYT4 GFAP CD151 LINGO1 SULT4A1 UBQLN2 KIFAP3 SCG2 EML3 CREG2 PSD2 TMEM150A KCNJ16 DDIT4 BTBD8 CGNL1 PPP3CB ST6GALNAC5 LPAR1 DYNC1I1 YWHAG DDIT4L CCKBR SLITRK1 ATP6V1E1 SFMBT2 HDAC1 MICAL2 ANO3 NAP1L2 SYT13 PCLO GABRA5 CSRNP1 DNM3 MYOT PDP1 RASL12 RCAN2 TUBA4A MOB4 PTH2R SCG5 YPEL5 HEY2 MLLT6 AASDHPPT MAP4K4 PPFIBP2 UBXN2A ZFP36 RBFOX1 TM2D3 KCNB2 ANGPTL4 MCM7 CSF1R TAF13 PIEZO1 KCNJ10 NR2F1 PLCB1 ASCL1 SYN2 ENPP5 ZNF365 RRAGA RFTN2 TAGLN SATB2 KIAA0513 SLC17A6 TSPYL1 FOXO4 SC5D FBXO34 STAT4 ADAMTS1 ADCYAP1 NPTX2 CBLN2 APOC1 DACH2 PDGFRB NNAT CA10 YES1 MAP2K4 YWHAH CD47 CALY TGFB3 NOL4 CTDSP2 PLXDC2 TXNIP NFKBIA MAP4 STEAP2 TRIM51 G3BP2 SLC8A2 SMIM43 TCEAL6 SLC12A5 VPS35 LDB2 NETO2 CHST6 PALLD NCALD FGF12 HERC1 ATP1B1 STMN2 SNAP91 OSBPL10 FLNC NACC2 MT2A HSPB8 OLIG1 DLGAP2 SH3GL2 TBR1 INA BEX4 OLFM3 KCNV1 EFEMP2 TSPAN13 SORBS1 RHBDF1 MKNK2 ITPRIP CDKN1A SCG3 BASP1 MT1A INPP5D BCL6 ARHGEF10 HEYL BEX1 NELL1 LANCL1 RTN3 MT1E KIF5B NUAK1 CPNE4 HSPB3 CNNM3 EGR1 STXBP5L CUEDC1 SV2B ITGA10 B3GNT6 GAL3ST4 HAVCR2 FXYD5 MRTFB ATP6V1B2 TRIM37 IFITM1 PTPRO RGS7BP APLNR PLPPR4 ELAVL4 GRIA2 HSPA1A PPP3CA TMEM130 CDK5R1 HPCAL4 CD14 CBLN4 XK COL5A2 FAM234B NPY ENO2 ITGB5 RASL11B TESPA1 LRFN5 NAP1L3 SCOC LZTFL1 SYT1 CAMTA1 RAPGEF3 FOXC1 NSG1 SLC9A6 CHRM3 LYL1 CRYM FAM3C CDK11A CALM3 ATP6V1H TSPYL5 CALD1 PCSK1 KLF2 ITFG1 GABBR2 ZNF385B ITPR3 CAVIN1 MORF4L2 KCNIP4 RAB13 ZNF25 KCNK1 PPP3R1 SYNPR TEAD2 CLDN5 TBC1D9 VGF SERPINI1 DCLK1 NCOA7 GLRB HSPB1 VIP PNMA8A PGRMC1 S100A8 ID3 SLC15A3 WASF1 ADARB2 PLCXD3 LNX1 PARM1 TBL1X ANTXR1 YBX1 NPTN CDK14 GABRA2 PNMA1 PTBP1 TIMP1 EPHX4 APOLD1 PTH1R FBXL2 ATP5F1A RXRA SLC6A12 OPCML CXCL16 NECAB1 ZNF621 ZCCHC24 NINJ1 CCK RIPOR3 GABARAPL1 SLITRK4 EPHA4 MT1H TMEM178A INPPL1 ABCA1 PRKCB PALD1 FZD9 KLC1 MAPK6 ELOVL4 LDHA GPR137C ITGB2 S100A6 KCTD8 OMG PSMG1 EZR SRGAP1 ELMOD1 WDR47 NBPF8 LCP1 TRIM56 RHOC MAGEE1 RNF175 CHGB CIRBP NSF DLC1 SLITRK5 GADD45G SPACA6 SLCO2B1 NDFIP2 BGN NECAP1 DIRAS2 KRT222 NEFM TNS3 SLC5A3 PCMT1 NUPR1 NMNAT2 DDX27 EPB41L3 SLC7A2 SLC16A14 NAP1L5 PPP1R2 HPRT1 HOPX GNG2 NSG2 KLF15 BTBD10 JPT1 CARHSP1 RIN2 ATP6V1G2 EIF1B SPP1 BEX5 GAD2 CHD7 STXBP1 PCDH19 FSTL5 BEX2 SGIP1 AMPH CD44 RGS7 ANGPT2 ERC2 MT1F RIMBP2 HLA-E GPRASP2 BRWD1 KIF1C CAP2 UCHL1 THY1 RPRML DGKB SNCA ATP2B2 DOCK1 RETREG1 SYTL4 CACNA2D3 NAPB ATP1A1 GABRG2 SUB1 PNMA2 SLC39A10 TCEAL2 REEP1 TMC6 SERPINB6 FOXD1 ENC1 AXL CDH13 SYBU NELL2 CHN1 SCN3B LAMA5 MFSD6 GABRA1 UCHL5 ADAM23 CYP4X1 PAM SNAP25 CERS6 CACNG3 RALYL SLC16A9 THOC2 ABLIM2 RTN4 TMX3 BAG3 ARHGEF3 MAL2 GSDMD TAGLN3 ITPR1 TARBP1 POGK PFN2 LRRC32 SNX10 PLIN4 LEF1 TCEAL7 NDFIP1 BZW2 SLC30A3 FCGBP ISYNA1 TUBB2A COPS4 FXYD6 TPM2 AGO2 UBE2N CLIC1 PAK1 ATP2A2 WSCD1 SPCS1 TUBB3 SCN2B LLGL1 ATP2B1 TMEM14A CADPS NRXN1 RHOQ ANKRD46

Column: 40001_2025_2297_MOESM7_ESM.xlsx-supplementary_table_7_Venn_DEGs-Unnamed_5
Genes (559): GCSH DGUOK RFK RAB24 FDX1 FH NDUFA3 BCO2 BCL2L13 PANK2 PDPR GATM STOML2 MRPS10 FASTKD1 MRPL51 DHX30 MTCH2 MRPL21 GRHPR PDF GATC ACSF3 ARMCX6 MOCS1 TMEM14C CDK5RAP1 COXFA4 BCL2 CLYBL MTIF3 CBR4 FASTKD4 BCKDHB TOP3A COX6C TMEM126B BNIP3 BIK GDAP1 BDH1 ECHS1 NUDT2 HSDL2 PDE2A GOLPH3 SCO2 CASP8 SDSL TRMU TMLHE DNAJC11 PXMP4 PRSS35 LYRM1 LIAS MRPS22 RECQL4 MFN1 MRPL42 TK2 FUNDC1 ATPAF2 FOXRED1 NDUFA7 TOMM22 ALDH5A1 ACAT1 MSRB3 TMEM70 SPR MRPL50 SLC25A45 PRDX3 MRPL49 MRPL16 FASTKD5 MRPS7 ACACA UNG LIPT1 MCAT BOK NFS1 MUTYH SLC30A9 BOLA1 ASPNAT FASTKD2 MCEE CPT2 LRPPRC UQCRB AGPAT5 SDHC CLPP NDUFAF2 NDUFS4 HSD17B4 PHYH DCAKD TDRKH MRPL39 MTX3 EXOG AGK ATAD3B MIX23 FTH1 NFU1 RDH14 CBR3 LAP3 MFF EARS2 CPT1B COX7A2 MMADHC TIMM9 GLUD1 RNASEH1 MGST3 GLYCTK PPTC7 GCAT ADCK5 SARS2 AHCYL1 CRLS1 TRMT1 CYP27A1 THNSL1 ACAD8 MTPAP DBT PTGES2 COX7C MTRF1 SCP2 HIBCH TRNT1 SLC25A14 MGST1 ACOT7 NDUFB3 STYXL1 FECH ACCS MCL1 SERAC1 SLC25A26 MECR ANGEL2 PXMP2 NDUFA1 SOD2 CYB5B IMMP2L DHRS2 CCDC127 COQ2 UQCRQ NDUFS8 LYRM7 NIT1 ADCK1 TOMM34 OMA1 PRDX6 AGMAT PDK4 COX10 YARS2 PDSS1 MTRF1L COQ10A ACOT11 TIMCC SLC25A35 HTRA2 SFXN5 ARMC10 ABCD2 NIT2 TMEM11 BPHL IDI1 CPS1 IDH2 PHB1 IFI27 LDHB ETFDH NUDT9 MYO19 COQ3 MRPL23 SLC25A46 AIFM2 CHCHD1 GFM2 HSPE1 CA5B HIBADH STOM DNAJA3 TRMT2B MRS2 SLC25A43 LACTB AGPAT4 UQCRH RHOT1 BCS1L ACAA2 ME3 DMGDH FARS2 NSUN3 PUS1 POLG ABCD3 FASTKD3 DHRS4 NDUFA10 MRPL20 MRPS15 SLC25A38 HADH TST NME3 ISCA1 ADCY10 ALDH1L1 PARK7 CMC1 CYCS TMEM177 OXCT1 LACTB2 TSTD1 SLC25A21 HIGD2A NIPSNAP3A NAGS NME4 ADHFE1 AGXT SLC25A29 MTCH1 MTHFD1L NDUFAF1 CYP24A1 OSBPL1A MRPL18 CA5A BCL2L11 AIFM1 MRPL13 TFB2M COX6B1 MRPL45 ARMCX1 POLG2 COX5A SSBP1 PPM1K SUCLG2 PMPCB SLC25A24 APOO SLC25A11 AUH UCP3 NDUFB6 TRIAP1 PLD6 MRPS14 GPAM SDHD PDE12 NLRX1 ACSL6 NNT NDUFV3 BCKDHA COX8C LYPLAL1 GPD2 COX17 GCDH PDHB CAT TRAP1 C1QBP GOT2 CHCHD6 MSRA MRPL17 ME2 ABCB6 MARS2 MRPS17 EXD2 OSGEPL1 NDUFS5 MRPL43 YME1L1 MRPL44 PISD OCIAD2 FAHD1 ALDH9A1 MRPL33 PRELID2 FXN PYCR1 SCO1 HINT3 BCL2L10 HSD17B8 PITRM1 PTPMT1 BCL2L2 NIF3L1 SLC25A41 NDUFB4 RARS2 PGAM5 SPATA19 GFM1 NGRN PDHX EPHX2 ECHDC3 AKR7A2 SLC25A40 AIFM3 DECR1 SLC25A44 TOP1MT MPST NUDT13 ABCB7 USP30 CHCHD3 ATAD3A OPA3 GRSF1 CRYZ HSPA9 MAOA SAMM50 BCKDK OAT MRPS28 RTN4IP1 SLC25A3 COX11 METTL4 ATAD1 NDUFA12 SFXN1 SURF1 TIMM8A COQ10B BAK1 COX7B ADCK2 AASS DBI MTFMT SUPV3L1 NDUFB2 NME6 PDHA1 SUOX COX7B2 CHCHD2 LDHD TIMM50 THEM5 NDUFC2 PTCD2 SLC25A5 PTRH2 ACSF2 BID BOLA3 PRDX4 ACOT9 SLC25A22 MRPS16 SFXN3 DDX28 CS PNPLA8 DNAJC19 SLC25A36 TIMM10 TOMM5 IMMP1L NLN FASTK HSDL1 RDH13 MRPL9 ACAD9 DCXR SNAP29 COX7A2L ALDH7A1 GADD45GIP1 DNAJC15 SLC25A37 NDUFA9 MTX2 TOMM40L DLD DTYMK KGD4 GPAT2 MTHFD2 MRPS9 MRPL28 ACP6 SLC25A28 VPS13D MRPS21 TIMM23 GPT2 ACSL1 AMT MRPS34 BCL2A1 GRPEL2 SLC25A15 ETFA BCAT2 MRRF COMTD1 HADHB ACADVL GUF1 ALDH6A1 DHRS7B TXNRD1 MRPL10 COX7A1 CKMT2 CYC1 MRM1 ACSS3 ACSM5 MRPL1 NTHL1 DHODH HSPD1 STARD7 IARS2 NUDT5 DNM1L GSR LETM2 NDUFB9 HCCS MDH2 SLC25A6 PAICS ISCU FDXR MAOB OTC ALDH1B1 OXCT2 HAGH SIRT3 MRPL36 MRPL40 GLRX2 MRPL55 ACSM4 NDUFS7 PPOX IDH3B ACADM GPX1 LARS2 RMND1 LETMD1 RPUSD4 CYB5R3 ABHD10 MTHFS CRY1 IDH3A NIPSNAP3B PARL UQCRFS1 HTATIP2 REXO2 SDHB SPATA20 IVD DHTKD1 HEBP1 COQ5 MRPL32 NDUFS3 ARMCX3 MTHFD2L CYP11B2 WARS2 ECHDC2 NDUFS2 AKAP10 TMEM65 CCDC51 PCCA TIMM17A MRPL46 CHDH NIPSNAP1 NDUFB8 TOMM7 TMEM126A AK3 MTO1 D2HGDH SDHAF1 GLS2 MMAB NDUFS6 PDK3 ATPAF1 MFN2 NUDT6 MTFR1 COQ6 ALDH2 TMEM186 ACOT2 SHMT2 CHCHD7 VDAC2 MRPL15 ACADSB POLRMT MRPS18C SLC25A32 HINT2 NDUFB5 QTRT1 ACLY GSTZ1 OXNAD1 AK2 ABCB10 PMPCA

Column: 40001_2025_2297_MOESM7_ESM.xlsx-supplementary_table_7_Venn_DEGs-Unnamed_6
Genes (26): NT5DC3 UQCRC2 SLC25A18 GLS SUCLA2 ACSS1 COX19 CKMT1A NDUFAB1 SPHKAP MRPS30 VDAC1 MRPL3 TOMM20 OPA1 SLC25A12 ACACB HIGD1A PREPL OXR1 SLC25A4 PEX11B CISD1 TSPO CKMT1B HINT1

Column: 40001_2025_2297_MOESM17_ESM.xlsx-supplementary_table_17_miRNA-mR-Unnamed_2
Genes (35): ARID3A NFYA NFKB1 RELA JUN GATA3 SOX5 FOXL1 KLF5 FOXC1 MEF2A FOXF2 NR2F1 USF2 PPARG GATA2 E2F1 HOXA5 ESR1 HNF4A YY1 CEBPB TP53 TF NFIC FOS SRF SP1 RUNX2 STAT3 PAX2 SREBF1 PRDM1 STAT1 NKX3-1
